Paper: PMC13547154
Gene lists read by software from the paper's tables and supplementary files (Rummagene). Names were converted to human gene symbols, whatever the organism studied; row order is not kept.

Column: 277_2026_7102_MOESM1_ESM.docx-5-Supplementary_Table_S5_The_LC-MS_MS_results_according_to_the_αEEP_status
Genes (5): HBG2, HBZ, SCN2A, HBB, HBD
